Gene lists read by software from the paper's tables and supplementary files (Rummagene). Names were converted to human gene symbols, whatever the organism studied; row order is not kept.

Genes (16): ALK, BUB1B, CD209, CSMD3, CTNND1, ERBB4, ITGAV, KAT6A, KMT2C, MUC16, MUC4, MYH11, NF1, POLQ, PREX2, SETD2
Column: jpm-14-00950.nxml-Table_3-Gene

Genes (7): ALK, ATR, BRCA1, FGFR1, NF1, NOTCH1, SETD2
Column: jpm-14-00950.nxml-Table_4-Gene

Paper: PMC11433071
